Paper: PMC10299421
Source: Rummagene, which extracts columns of genes from supplementary tables. Genes are given as human symbols even where the study used another organism, and not in the table's order.

Column: ijms-24-10140.pdf-0-Unnamed_0
Genes (19): BHLHE40 BHLHE41 CLOCK CRY1 CRY2 CSNK1A1 CSNK1E DBP HLF NR1D1 NR1D2 PER1 PER2 PER3 RORA RORB RORC TEF TIMELESS

Column: ijms-24-10140.pdf-1-Unnamed_0
Genes (20): BHLHE40 BHLHE41 BMAL1 CLOCK CRY1 CRY2 CSNK1A1 CSNK1A1L CSNK1E DBP HLF NPAS2 NR1D2 PER2 PER3 RORA RORB RORC TEF TIMELESS

Column: ijms-24-10140.pdf-1-Unnamed_1; ijms-24-10140.pdf-1-Unnamed_2
Genes (7): CTLA4 CXCL1 IFNG IL6 NFKB1 PDCD1 TNF

Column: ijms-24-10140.pdf-2-Unnamed_0
Genes (22): BHLHE40 BHLHE41 BMAL1 CLOCK CRY1 CRY2 CSNK1A1 CSNK1E DBP HLF NFIL3 NPAS2 NR1D1 NR1D2 PER1 PER2 PER3 RORA RORB RORC TEF TIMELESS
